Gene lists read by software from the paper's tables and supplementary files (Rummagene). Names were converted to human gene symbols, whatever the organism studied; row order is not kept.

Genes (6): TOP3A, ERCC5, PARP2, MSH3, DNA2, ERCC2
Column: genes-13-01869.nxml--Gene
Caption: Finally, **Table 3**  New variants found in Native American population from Brazilian AmazonDNA2PARP2TOP3AERCC2ERCC5MSH3

Paper: PMC9601515
